Paper: PMC8121004
Source: Rummagene, which extracts columns of genes from supplementary tables. Genes are given as human symbols even where the study used another organism, and not in the table's order.

Column: fonc-11-663877.nxml--A
Caption: cultures. This data was used to perform the multiple factor ANOVA analysis shown in **Table 5**  Summary of multi-factor ANOVA analysis showing effect of individual factors on the expression of each gene in response to effects of cell line (T47D vs MCF-7), treatment [lentiviral control (control) vs CCT2-FLAG overexpression (over-CCT2)] and 2D (before spheroid culture) vs 2D post 3D (after spheroid growth reversal)MYCCDK4CDK2Cyclin_D1Cyclin_E1P21P27
Genes (6): CCND1, CCNE1, CDK2, CDK4, CDKN1A, MYC

Column: fonc-11-663877.nxml--B
Genes (6): CCND1, CCNE1, CDK2, CDK4, CDKN1A, CDKN1B

Column: Table_1.xlsx-Sheet1-Table_S1_CCT2_interaction_network_generated_using_BioGRid
Caption: these factors ( Figure 10C ). The full list of interactors is shown in **Supplementary Data**  Click here for additional data file
Genes (364): AAR2, ACTA1, ACTB, ACTBL2, ACTC1, ACTL6A, ACTR1B, ACTR2, ACTR3, ACTR3B, AGR2, AHSA1, AIMP2, AKT1, ALKBH3, AMBRA1, ANGPTL7, ANLN, ARAF, ARMC6, ATF2, ATG16L1, ATP6V1B1, ATXN3, AURKB, B9D1, BIRC3, BKGD, BMX, BRCA1, BRD4, BTRC, BUB1B, BUB3, C8orf82, CAMKMT, CASP7, CAVIN3, CBX5, CCDC8, CCND1, CCNE1, CCT2, CCT3, CCT4, CCT5, CCT6A, CCT6B, CCT7, CCT8, CDC20, CDC5L, CDC73, CDK10, CDK11A, CDK15, CDK2, CDK5, CDK7, CDK9, CELA1, CETN2, CFTR, CHMP4B, CIC, CIT, COP1, COPS5, CRPPA, CRY2, CTNNB1, CTTNBP2, CUL1, CUL3, CUL7, CYB5B, CYLD, DCAF10, DCAF11, DCAF4, DCAF5, DCAF7, DCAF8, DDB2, DDX20, DLD, DLST, DNAAF10, DNAI2, DNAJA1, DNAJA4, DNM1L, DUSP6, DUX4, DYNC1I1, DYNC1I2, DYNC2I2, EED, EEF1AKMT3, EEF1D, EEF2, EFTUD2, EGLN3, EIPR1, ENDOV, ERCC8, ERLIN2, ESR1, ESR2, FAM86B2, FBXO6, FBXW4, FBXW8, FCHSD2, FGF11, FGR, FLCN, FN1, FUS, FYCO1, GAN, GANAB, GATD1, GLI1, GNB2, GNB5, GPR37, GRB2, GRWD1, GSK3B, GSPT1, GSPT2, GTF2I, H2AC4, H4C1, HCFC2, HDAC1, HDAC11, HDAC3, HDAC5, HEXIM1, HIF1AN, HOOK1, HSD17B10, HSP90AA1, HSP90AB1, HSP90B1, HSPA4, HSPE1, HSPH1, HUWE1, IGBP1, IKBKE, ILK, IQGAP1, IRAK1, IRF7, ISG15, ITFG1, ITGA4, JAK3, KBTBD4, KDM4B, KIF21A, KLB, KLHDC2, KLHDC8A, KLHL33, KLHL34, KPNA4, KRAS, L3MBTL2, LARP7, LCK, LCMT2, LCOR, LFNG, LGALS3BP, LRRC10, LRRK1, MAP2K5, MAPK10, MAPK15, MAPK6, MAPK8, MCM2, MEPCE, METTL14, METTL18, METTL3, MEX3B, MINDY4, MKS1, MLST8, MOB4, MYC, NDN, NEDD1, NIPSNAP1, NKX2-1, NLE1, NME1, NOS2, NPM1, NPSR1, NR2C2, NSFL1C, NSMAF, NTRK1, NXF1, OASL, OBSL1, ODF1, OGT, P4HA2, PACRG, PAN2, PCGF3, PCGF5, PCGF6, PCK1, PDHA1, PDK3, PEX14, PEX7, PHB1, PHOSPHO1, PI4K2B, PIH1D1, PLB1, PLEKHA4, PLK4, PNPLA1, PNPLA5, POC1A, POC1B, PPM1J, PPP1CC, PPP2CA, PPP2CB, PPP2R2A, PPP2R2B, PPP2R2C, PPP2R2D, PPP4C, PPP6C, PPT1, PRC1, PRKCZ, PRKN, PRPF4, PRPF40A, PRPF8, PSMA3, PSMB8, PSMC2, PSMC6, PSMD14, PSMD2, PTEN, PTK6, PTPA, PTPRR, RAD21, RAF1, RAP2C, RBX1, RC3H2, RECQL4, RFWD3, RIOK1, RIPK4, RPS3, RPS6KB2, RPTOR, SAMM50, SDHA, SEC31B, SENP2, SF3B3, SHC1, SIRT7, SLC25A1, SMAP2, SMOX, SMURF1, SNAI1, SNW1, SOCS1, SOD1, SSR1, STAU1, STK24, STRADB, STRAP, STRN, STRN3, SUMO2, SUV39H1, SYCP2L, TBL1Y, TCF3, TCP1, TFCP2, TGFB1, THBS3, THOC3, TMPO, TNIP2, TNK2, TP53, TRIM28, TRIM6, TSSK6, TTC27, TTLL3, TTLL9, TUBA1A, TUBA1B, TUBA1C, TUBA3C, TUBA3E, TUBAL3, TUBB, TUBB2A, TUBB2B, TUBG1, TUBG2, TXNDC9, TXNL1, TYK2, TYW2, U2AF2, UBC, UBE2M, UBQLN2, USP14, VAV2, VCAM1, VCP, VHL, VIRMA, VRK2, VRK3, WDR37, WDR5, WDR5B, WDR76, WDR77, WDR83, WDR86, WDTC1, WRAP53, WRAP73, WWOX, WWP2, XIAP, YAP1, YES1, ZC3H7A, ZMYM4, ZNF598, ZNRD2, ZUP1
